Paper: PMC6610299
Gene lists read by software from the paper's tables and supplementary files (Rummagene). Names were converted to human gene symbols, whatever the organism studied; row order is not kept.

Column: ott-12-5053.nxml--Gene
Caption: the expression of each mRNA.11 The forward and reverse primers are listed in the **Table S1**  The forward and reverse primers of all genesPDZK1IPGNA15AKR1C3IFIT3NTN4TUBB3PDGFAPDGFRBEPAS1NAMPTFLT1S100A11IFI27MGAT4BPPIABIRC5SRXN1EGFRPKM2CAV1PVRMGAT4AHIF1AMGAT5FUT8SYTL3
Genes (27): AXL, BCL2L1, BLM, BRCA1, CAPN2, CPA4, DENND2B, ERBB2, IGF1R, IGF2BP3, IMP3, IRF8, IRF9, PDGFB, PRDX1, RASAL2, RRM1, SLC7A11, SMAD3, STAT3, STAT5B, STMN1, TOP2A, TYMS, VSIR, WWC1, ZNF112

Column: ott-12-5053.nxml--Gene_1
Genes (25): AKR1C3, BIRC5, CAV1, EGFR, EPAS1, FLT1, FUT8, GNA15, HIF1A, IFI27, IFIT3, MGAT4A, MGAT4B, MGAT5, NAMPT, NTN4, PDGFA, PDGFRB, PKM, PPIA, PVR, S100A11, SRXN1, SYTL3, TUBB3
